Gene lists read by software from the paper's tables and supplementary files (Rummagene). Names were converted to human gene symbols, whatever the organism studied; row order is not kept.

Genes (7): C2, C3, C4A, C5, C6, C7, C9
Column: 41598_2022_Article_23554.nxml--Codes
Caption: the only combination that produced a synergistic effect on both strains (Tables 6 and **7**)  Effects of combinations of essential oils of Cymbopogon nardus (Cn) and Ocimum americanum (Oa) on adults of Anopheles gambiae field strain of VK and type of interaction (n = 125 adult)OaC1C2C3C4C5C6C7C8C9Cn

Paper: PMC9646863
